Gene lists read by software from the paper's tables and supplementary files (Rummagene). Names were converted to human gene symbols, whatever the organism studied; row order is not kept.

Genes (19): ANO1 PYGB CRACR2A ANO5 TLCD4 FCGR3B CA2 PIP HPR HP BHLHA15 GGTA1 PAIP2B GP2 CRISP2 C10orf90 SMR3B MUC7 ALDH1L1
Column: 12920_2021_Article_949.nxml--Unnamed_4
Caption: co-expressed mRNAs 100 kbp upstream and downstream of 57 differentially expressed lncRNAs and identified **3**  LncRNAs and the potential cis-regulated mRNAsVCANCTB-131B5.2CLDN1HPMCFD2FMO2SELPKCNMA1LRRC17CXCL12FAT1GGTA1PPCDH7C10orf68GUCY1A2NCKAP5GP2HPRSEMA5AC11orf63PGM3RND3MUC7BMS1P6ADAMTS5ANO1SMR3BDAB1CNTNAP3MYO1BRP11-782C8.5SMR3AEPHA4CACHD1AMBNDNAJC3AC090044.2RIMKLBP1APOBEC1RP11-477J21.6

Genes (20): ROBO2 CXCL12 CNTNAP3B RMI2 PLXDC1 STON2 CLDN1 EYA1 RUMY3 IER3 SELP CCDC169 FMO2 THY1 MGARP GLI3 GPR18 C1QTNF3 CAPN5 IGFBP3
Column: 12920_2021_Article_949.nxml--Unnamed_6

Genes (34): RND3 CLDN1 GP2 FMO2 SMR3A MYO1B GGTA1 ADAMTS5 CCDC7 APOBEC1 SMR3B PGM3 CACHD1 DNAJC3 DAB1 HP FAT1 SEMA5A VCAN EPHA4 NCKAP5 MCFD2 MUC7 SELP CXCL12 JHY CNTNAP3 LRRC17 KCNMA1 GUCY1A2 ANO1 AMBN HPR PCDH7
Column: 12920_2021_Article_949.nxml--mRNA

Genes (104): SLC5A12 RUMY3 PIP APCDD1 CCDC169 ZFP90 SAMD9 NR1H4 ABCA1 IDI1 ARHGAP24 TLR3 ZMYND8 HP SMR3B ROBO2 SELP GPR18 FAXDC2 CCDC102B UXS1 ACADL RARB THEMIS KCNQ5 ISYNA1 CRISP2 TESC FABP5 GLI3 SOWAHC PAIP2B ADI1 SLC43A1 PJVK FCGR3B MUC7 IER3 GPD1 IGFBP3 PYGB GALNT14 STON2 FMO2 RND3 PRNP PKIA CXCL12 EXO1 BST2 ZFP36L1 CLDN1 SRPRA CAPN5 GP2 CADPS2 SPDYA EGF SHISA2 KCNMA1 C1QTNF3 ANO1 WLS MCFD2 IL33 FCGR3A MGARP ZNF711 CTSO TBC1D24 PLXDC1 C10orf90 TUBG2 WDHD1 LRRTM1 RMI2 UST MGLL FKTN FAT1 EYA1 ANKAR TLCD4 AIG1 RASAL1 ZDHHC11 ANO5 BHLHA15 LGI1 MTHFD2 HPR DDX60 SRPK2 RGL1 GGTA1 CA2 ALDH1L1 NTF3 TLR10 BEX5 GUCY1A2 CDH19 KIF18A THY1
Column: 12920_2021_949_MOESM2_ESM.xlsx-Additional_file_2-Unnamed_10
Caption: lncRNAs were differentially expressed in the nasal mucosa from AR and non-AR patients, with **2**  Additional file 2: Table S2. The differentially expressed mRNAs and lncRNAs

Paper: PMC8033732
